Paper: PMC12415987
Source: Rummagene, which extracts columns of genes from supplementary tables. Genes are given as human symbols even where the study used another organism, and not in the table's order.

Column: NIHMS2100229-supplement-Supplementary_Tables.docx-0-Common_DEGs
Genes (30): TGM1 APOA1 PCSK9 MFAP5 PRSS23 SCN9A CADM3 RTN1 SEMA5A TLE2 MMP28 PLXDC2 MATN2 SCARA3 ADAMTSL4 CD24 TP53I11 PKP2 RBPMS2 CDH6 UPK1B TMT1A CNR1 ARHGAP20 ADAMTS15 PDE3A BCAM ADGRG6 OXTR ACKR1

Column: NIHMS2100229-supplement-Supplementary_Tables.docx-0-Common_DEGs_1
Genes (61): GDF15 IVL IL1B LCN2 IGFN1 TCIM DRC10 AMPD3 CXCL2 CTSS COXFA4L3 G0S2 SAA2 PIP SLC16A6 ZNF469 HMOX1 DCN CSF2 HKDC1 PLA2G4C KYNU STAT4 GCNT3 DPP4 SLC43A3 EHF CXCL6 COL7A1 PI3 CD209 GBP5 QPCT POSTN IL4I1 FMN1 TNFAIP6 IRAK2 CXCL8 IL24 POU2F2 COL16A1 ADM HSD11B1 CACNA1S CD40 ZC3H12A SERPINB7 CXCL5 SAA4 DEPP1 CD53 KCNJ15 PILRA CCL20 SAA1 SIRPB1 SLAMF8 S100A9 HDAC9 NRROS
